Paper: PMC5837271
Gene lists read by software from the paper's tables and supplementary files (Rummagene). Names were converted to human gene symbols, whatever the organism studied; row order is not kept.

Column: dyw337_supp.docx-3-Supplementary_table_4_Summary_of_genetic_variants_previously_identified_as_associated_with_BMI_at_genome_wide_significance_2
Caption: and at least one obesogenic measure was available for up to 119 733 individuals (**Supplementary Table 1**)  Click here for additional data file
Genes (72): MAP2K5 NEGR1 GNAT2 ATP2A1 ETV5 AGBL4 FHIT ILRUN RMC1 ELAVL4 PRKD1 SCARB2 KCTD15 RPTOR BCDIN3D PGPEP1 ERBB4 TMEM18 PTBP2 GRID1 QPCTL FPGT-TNNI3K NLRC3 ZC3H4 SBK1 TLR4 GPRC5B OLFM4 NRXN3 PRKN LRP1B LMX1B MC4R RASA2 TFAP2B CLIP1 MTIF3 CADM1 UBE2E3 FTO RARB KAT8 DMXL2 LINGO2 ADCY3 RABEP1 MTCH2 HHIP HIF1AN EHBP1 HNF4G HIP1 NAV1 STXBP6 HSD17B12 FUBP1 EPB41L4B CADM2 CCDC171 RALYL TOMM40 POC5 SEC16B GNPDA2 GRP GBE1 BDNF TRIM66 KCNK3 FOXO3 NT5C2 SLC39A8
